Paper: PMC11488520
Source: Rummagene, which extracts columns of genes from supplementary tables. Genes are given as human symbols even where the study used another organism, and not in the table's order.

Column: fmed-11-1475239.nxml-Table_3-Unnamed_0
Genes (10): CYP4B1, MYOC, ZBTB16, PLIN1, ANGPTL7, ADH1B, PCK1, ADIPOQ, FABP4, APOD

Column: fmed-11-1475239.nxml-Table_4-Gene_name
Genes (17): ADH1B, PTPRC, MELK, AKR1B10, MMP13, COL1A1, MMP1, TOP2A, FABP4, MAOA, CXCL10, NCF1, RASGRP1, MMP9, SPP1, MMP3, ADH1C

Column: fmed-11-1475239.nxml-Table_6-Gene_Name
Genes (16): FABP4, MMP1, MAOA, SPP1, COL1A1, ADH1C, MELK, ADH1B, MMP13, NCF1, TOP2A, MMP3, PTPRC, AKR1B10, MMP9, CXCL10
